Paper: PMC11220201
Gene lists read by software from the paper's tables and supplementary files (Rummagene). Names were converted to human gene symbols, whatever the organism studied; row order is not kept.

Column: DataSheet1.xls-Table_S2-Unnamed_1
Genes (939): AACS AADAT AANAT ABAT ACAA1 ACAA2 ACACA ACACB ACADL ACADM ACADS ACADSB ACADVL ACAT1 ACAT2 ACER1 ACER2 ACER3 ACHE ACMSD ACO1 ACO2 ACOT12 ACOX1 ACOX3 ACP1 ACP2 ACP3 ACP4 ACP5 ACP6 ACSL1 ACSL3 ACSL4 ACSL5 ACSL6 ACSM1 ACSM2A ACSM3 ACSM4 ACSM5 ACSS1 ACSS2 ACSS3 ACY1 ACY3 ACYP1 ACYP2 ADA ADCY1 ADCY10 ADCY2 ADCY3 ADCY4 ADCY5 ADCY6 ADCY7 ADCY8 ADCY9 ADH1A ADH1B ADH1C ADH4 ADH5 ADH6 ADH7 ADI1 ADK ADO ADPRM ADSL ADSS1 ADSS2 AFMID AGK AGL AGMAT AGPAT1 AGPAT2 AGPAT3 AGPAT4 AGPS AGXT AGXT2 AHCY AHCYL1 AHCYL2 AK1 AK2 AK3 AK4 AK5 AK7 AKR1A1 AKR1B1 AKR1B10 AKR1C1 AKR1C2 AKR1C3 AKR1C4 ALAD ALAS1 ALAS2 ALDH18A1 ALDH1A1 ALDH1A2 ALDH1A3 ALDH1B1 ALDH2 ALDH3A1 ALDH3A2 ALDH3B1 ALDH3B2 ALDH4A1 ALDH5A1 ALDH6A1 ALDH7A1 ALDH9A1 ALDOA ALDOB ALDOC ALLC ALOX12 ALOX12B ALOX15 ALOX15B ALOX5 AMD1 AMDHD1 AMDHD2 AMPD1 AMPD2 AMPD3 AMT AMY1A AMY1B AMY1C AMY2A AMY2B ANPEP AOC1 AOC2 AOC3 AOX1 APIP APRT ARG1 ARG2 ARSA ASAH1 ASAH2 ASL ASMT ASNS ASPA ASS1 ATIC AWAT2 AZIN2 B4GALT1 B4GALT2 B4GALT6 BAAT BCO1 BDH1 BDH2 BHMT BLVRA BLVRB BPNT1 BST1 BUD23 CA1 CA12 CA13 CA14 CA2 CA3 CA4 CA5A CA5B CA6 CA7 CA8 CA9 CAD CANT1 CAT CBR1 CBR3 CBS CD38 CDA CDIPT CDO1 CDS1 CDS2 CEL CERK CES1 CES2 CES5A CHAT CHDH CHIA CHIT1 CHKA CHKB CHPT1 CHST11 CHST12 CHST13 CKB CKM CKMT1A CKMT1B CKMT2 CMAS CMPK1 CMPK2 CNDP1 COMT COX10 COX15 CP CPOX CPS1 CPT1A CPT1B CPT1C CPT2 CRLS1 CS CSAD CTH CTPS1 CTPS2 CYB5R1 CYB5R3 CYP1A1 CYP1A2 CYP1B1 CYP26A1 CYP26B1 CYP26C1 CYP2A13 CYP2A6 CYP2A7 CYP2B6 CYP2C18 CYP2C19 CYP2C8 CYP2C9 CYP2D6 CYP2E1 CYP2F1 CYP2J2 CYP2S1 CYP2U1 CYP3A4 CYP3A43 CYP3A5 CYP3A7 CYP4A11 CYP4A22 CYP4F2 CYP4F3 DAO DBH DCK DCT DCTD DDC DDO DEGS1 DEGS2 DGAT1 DGAT2 DGKA DGKB DGKD DGKE DGKG DGKH DGKI DGKQ DGKZ DGUOK DHDH DHODH DHRS3 DHRS4 DHRS4L2 DHRS9 DLAT DLD DMGDH DNMT1 DNMT3A DNMT3B DNMT3L DPYD DPYS DTYMK DUT EARS2 ECHS1 ECI1 ECI2 EHHADH ENOPH1 ENPP1 ENPP2 ENPP3 ENPP6 ENPP7 ENTPD1 ENTPD2 ENTPD3 ENTPD4 ENTPD5 ENTPD6 ENTPD8 EPHX1 EPHX2 EPRS1 ETNK1 ETNK2 FADS2 FAH FBP1 FBP2 FECH FHIT FLAD1 FMO1 FMO2 FMO3 FMO4 FMO5 FPGT FTCD FTH1 FTMT G6PC1 G6PC2 G6PD GAA GAD1 GAD2 GAL3ST1 GALC GALE GALK1 GALK2 GALT GAMT GANC GART GATM GBA1 GBA3 GBE1 GCAT GCDH GCK GCLC GCLM GDA GFPT1 GFPT2 GFUS GGCT GGT1 GGT5 GGT6 GGT7 GK GK2 GLA GLB1 GLDC GLO1 GLS GLS2 GLUD1 GLUD2 GLUL GLYCTK GMDS GMPPA GMPPB GMPR GMPR2 GMPS GNE GNMT GNPAT GNPDA1 GNPDA2 GNPNAT1 GOT1 GOT2 GPAM GPAT2 GPAT3 GPAT4 GPD1 GPD1L GPD2 GPI GPT GPT2 GPX1 GPX2 GPX3 GPX4 GPX5 GPX6 GPX7 GRHPR GSR GSS GSTA1 GSTA2 GSTA3 GSTA4 GSTA5 GSTK1 GSTM1 GSTM2 GSTM3 GSTM4 GSTM5 GSTO1 GSTO2 GSTP1 GSTT2 GSTZ1 GUCY1A1 GUCY1A2 GUCY1B1 GUCY2C GUCY2D GUCY2F GUK1 GUSB GYS1 GYS2 HAAO HADH HADHA HADHB HAGH HAGHL HAL HAO1 HAO2 HCCS HDC HEMK1 HEXA HEXB HGD HIBCH HK1 HK2 HK3 HMBS HMGCL HMGCS1 HMGCS2 HMOX1 HMOX2 HNMT HPD HPGDS HPRT1 HYI IDH1 IDH2 IDO1 IDO2 IL4I1 IMPA1 IMPA2 IMPDH1 IMPDH2 INMT INPP1 INPP4A INPP4B INPP5A INPP5B INPP5E INPP5J INPP5K INPPL1 IPMK IPPK ISYNA1 ITPA ITPK1 ITPKA ITPKB JMJD7-PLA2G4B KDSR KHK KMO KYNU L2HGDH LALBA LAP3 LCAT LCLAT1 LCMT1 LCMT2 LCT LDHA LDHAL6A LDHAL6B LDHB LDHC LDHD LIPC LIPF LIPG LPCAT1 LPCAT2 LPCAT3 LPCAT4 LPGAT1 LPL LRAT LTA4H LTC4S LYPLA1 LYPLA2 MAOA MAOB MARS2 MAT1A MAT2A MAT2B MBOAT1 MBOAT2 MBOAT7 MCEE MDH1 MDH2 ME1 ME2 ME3 METTL2B METTL6 MGAM MGLL MGST1 MGST2 MGST3 MIF MINPP1 MIOX MLYCD MMAB MPI MPST MTAP MTHFD1 MTHFD1L MTHFD2 MTHFD2L MTMR1 MTMR2 MTMR6 MTMR7 MTR NAA80 NADK NADSYN1 NAGK NAGS NAMPT NANP NANS NAT1 NAT2 NEU1 NEU2 NEU3 NEU4 NIT2 NME1 NME1-NME2 NME2 NME3 NME4 NME5 NME6 NME7 NMNAT1 NMNAT2 NMNAT3 NMRK1 NNMT NNT NOS1 NOS2 NOS3 NPL NPR1 NPR2 NT5C NT5C1A NT5C1B NT5C2 NT5C3A NT5E NT5M NUDT12 NUDT2 NUDT5 NUDT9 OAT OCRL ODC1 OGDH OGDHL OPLAH OTC OXCT1 OXCT2 P4HA1 P4HA2 P4HA3 PAFAH1B1 PAFAH1B2 PAFAH1B3 PAFAH2 PAH PAICS PAPSS1 PAPSS2 PC PCCA PCCB PCK1 PCK2 PCYT1A PCYT1B PCYT2 PDE10A PDE11A PDE1A PDE1B PDE1C PDE2A PDE3A PDE3B PDE4A PDE4B PDE4D PDE5A PDE6A PDE6B PDE6C PDE6D PDE7A PDE7B PDE8A PDE8B PDE9A PDHA1 PDHA2 PDHB PEMT PFAS PFKFB1 PFKFB2 PFKFB3 PFKFB4 PFKL PFKM PFKP PGD PGM1 PGM2 PGM2L1 PGM3 PGP PGS1 PHGDH PHOSPHO1 PHPT1 PI4KA PI4KB PIK3C2A PIK3C2B PIK3C2G PIK3C3 PIK3CA PIK3CB PIK3CD PIK3CG PIKFYVE PIP4K2A PIP4K2B PIP4K2C PIP5K1A PIP5K1B PIP5K1C PIPOX PISD PKLR PKM PLA2G10 PLA2G12A PLA2G12B PLA2G15 PLA2G1B PLA2G2A PLA2G2C PLA2G2D PLA2G2E PLA2G2F PLA2G3 PLA2G4A PLA2G4B PLA2G4E PLA2G5 PLA2G6 PLA2G7 PLCB1 PLCB2 PLCB3 PLCB4 PLCD1 PLCD3 PLCD4 PLCE1 PLCG1 PLCG2 PLCZ1 PLD1 PLD2 PLPP1 PLPP2 PLPP3 PMM1 PMM2 PNLIP PNLIPRP1 PNLIPRP2 PNMT PNP PNPLA3 PNPLA4 PNPT1 POLA1 POLA2 POLD1 POLD2 POLD3 POLD4 POLE POLE2 POLE3 POLE4 POLR1A POLR1B POLR1C POLR1D POLR1E POLR1H POLR2A POLR2B POLR2C POLR2D POLR2E POLR2F POLR2G POLR2H POLR2I POLR2J POLR2J2 POLR2J3 POLR2K POLR2L POLR3A POLR3B POLR3C POLR3D POLR3F POLR3G POLR3GL POLR3H POLR3K PPAT PPOX PRDX6 PRIM1 PRIM2 PRODH PRODH2 PRPS1 PRPS1L1 PRPS2 PRUNE1 PSAT1 PSPH PTDSS1 PTDSS2 PTEN PTGDS PTGES PTGES2 PTGIS PTGS1 PTGS2 PYCR1 PYCR2 PYCR3 PYGB PYGL PYGM QPRT RDH10 RDH11 RDH12 RDH16 RDH5 RDH8 RENBP RETSAT RFK RPE65 RRM1 RRM2 RRM2B SARDH SAT1 SAT2 SCLY SDS SEPHS1 SEPHS2 SGMS1 SGMS2 SGPL1 SGPP1 SGPP2 SHMT1 SHMT2 SI SMPD1 SMPD2 SMPD3 SMPD4 SMS SORD SPHK1 SPHK2 SPTLC1 SPTLC2 SRM SRR SUCLA2 SUCLG1 SUCLG2 SULT1A1 SULT1A2 SULT1A3 SULT1A4 SULT1E1 SULT2B1 SUOX SYNJ1 SYNJ2 TAT TBXAS1 TDO2 TH TK1 TK2 TKFC TPH1 TPH2 TPI1 TPMT TPO TRDMT1 TREH TRMT11 TXNDC12 TXNRD1 TXNRD2 TYMP TYMS TYR TYRP1 UAP1 UCK1 UCK2 UCKL1 UGCG UGDH UGP2 UGT1A1 UGT1A10 UGT1A3 UGT1A4 UGT1A5 UGT1A6 UGT1A7 UGT1A8 UGT1A9 UGT2A1 UGT2A3 UGT2B10 UGT2B11 UGT2B15 UGT2B17 UGT2B28 UGT2B4 UGT2B7 UGT8 UMPS UPB1 UPP1 UPP2 UPRT URAD UROC1 UROD UROS UXS1 WARS1 WARS2 XDH

Column: DataSheet1.xls-Table_S4-Table_S4_Differential_expression_of_TME_related_genes_between_TCGA_normal_and_cancer_samples
Genes (1016): ABCC4 ABCG2 ABHD11 ABI3BP ACACB ACAN ACBD7 ACTA2 ACTL6A ACTL8 ACTR3B ADAM12 ADAM33 ADAM8 ADAMDEC1 ADAMTS2 ADAMTSL1 ADAT2 ADGRE2 ADGRF5 ADGRG1 ADORA1 ADRB2 AEN AFF3 AGAP6 AGO2 AGPAT5 AHNAK AHR AIM2 AKR1B10 AKR1C1 AKR1C3 AKR1E2 ALG8 AMH ANGPT2 ANK1 ANKRD10 ANLN ANO5 ANOS1 ANP32E AP3M2 APLN APOC1 APOE AQP3 AQP9 ARFGEF3 ARHGAP10 ARHGAP11A ARHGAP8 ARHGEF38 ARHGEF39 ARID3A ARL9 ASAH2 ASB2 ASCL2 ASF1B ASGR1 ASPHD1 ASPM ATAD2 ATAD3B ATAD5 ATIC ATP6V0D2 ATP6V1B1 AUNIP AURKA AURKB BAMBI BARX1 BBC3 BCAT1 BCL2A1 BCL2L12 BCL7A BEND5 BIK BIRC5 BIRC7 BLM BMP6 BOP1 BORA BPIFA2 BRCA1 BRCA2 BRIP1 BRIX1 BRSK2 BST2 BUB1 BUB1B BUB3 BZW2 C12orf75 C1QL1 C1QTNF6 C20orf204 C21orf58 C2CD4D C3 C3AR1 C3orf18 C5orf34 C6orf15 C8orf76 CABLES2 CABYR CACNA1D CAPN12 CAPN13 CARD11 CARD9 CASP8 CAV1 CAVIN2 CBX2 CBX3 CBX8 CCDC146 CCDC18 CCDC34 CCDC77 CCKBR CCL18 CCL20 CCL21 CCL26 CCL4L2 CCL7 CCN4 CCNA2 CCNB1 CCNB2 CCND1 CCNE1 CCNE2 CCNF CCNI2 CCNO CCR1 CCR10 CCT2 CCT5 CCT6A CD274 CD300E CD300LF CD36 CD55 CD70 CD80 CD84 CD86 CDC20 CDC25A CDC25B CDC25C CDC45 CDC6 CDC7 CDCA2 CDCA3 CDCA4 CDCA5 CDCA7 CDCA8 CDH19 CDH24 CDK1 CDK12 CDK2 CDK6 CDKN2A CDKN3 CDT1 CEACAM6 CELSR3 CEMIP CENPA CENPE CENPF CENPH CENPI CENPK CENPL CENPM CENPN CENPO CENPW CEP131 CEP152 CEP55 CEP72 CEP78 CFTR CGB5 CH25H CHAD CHAF1A CHAF1B CHEK1 CHEK2 CHI3L1 CHIT1 CHL1 CHML CHRNA5 CHTF18 CIP2A CIT CKAP2 CKAP2L CKAP5 CKS1B CKS2 CLCN5 CLDN5 CLDN9 CLEC5A CLEC7A CLN6 CLSPN CMA1 CMTM1 CNN1 CNR1 CNTNAP2 COCH COL12A1 COL1A1 COL1A2 COL23A1 COL3A1 COL4A1 COL5A2 COL5A3 COL6A3 COL9A1 COPZ2 CPE CPLX1 CPM CPNE1 CPNE7 CPT1B CPVL CPXM1 CPXM2 CREBZF CRISPLD1 CRYAB CSAG1 CSAG2 CSAG3 CSE1L CSF2 CSF2RA CSRP1 CST1 CSTA CTLA4 CTSG CTSV CTTNBP2 CXCL1 CXCL10 CXCL11 CXCL12 CXCL16 CXCL3 CXCL5 CXCL9 CXCR2 CYBB CYBRD1 CYP27B1 CYP2W1 DBF4 DCAF13 DCN DDIAS DDX11 DEPDC1 DEPDC1B DHX34 DIAPH3 DIRAS1 DLGAP5 DLL4 DLX4 DLX6 DMBX1 DNA2 DNAAF3 DNM1 DNMT1 DNMT3B DOCK5 DOK5 DONSON DPT DPY19L1 DSCC1 DSN1 DTL DTX4 DTYMK DUS4L DUSP5 E2F1 E2F3 E2F5 E2F7 ECE2 ECT2 EDAR EDN1 EFNA1 EFNA4 EGFL6 ELOVL7 EME1 EMP1 EN2 ENC1 ENPP3 ENTPD6 EOMES EPHB2 EPHB4 EPHX4 EPOP EPYC ERBB2 ERCC6L ERI1 ESCO2 ESM1 ETV4 EXO1 EXOC6 EZH2 F12 F2RL2 FAAP24 FABP4 FABP6 FAM111B FAM24B FAM3B FAM90A1 FANCA FANCB FANCD2 FANCG FANCI FAP FASN FASTKD4 FBXL6 FBXO41 FBXO5 FCER1A FCER1G FCGR1A FCGR2A FCGR3A FEN1 FERMT1 FGF3 FGFR4 FGL2 FIRRM FOSB FOXD1 FOXH1 FOXJ1 FOXM1 FOXP3 FOXRED2 FPR3 FSCN1 FUT4 FXYD6 FZD2 GABRD GAD1 GARIN5A GAS2L3 GATA3 GDAP1 GDF15 GDPD5 GFOD1 GFRA1 GFRA3 GGCT GGH GGT5 GINS1 GINS2 GINS4 GJB4 GMNN GMPS GNG7 GOLGA8A GOLGA8B GPM6B GPR15 GPR4 GRB7 GRIN2D GTSE1 GZMB HAGHL HAPLN3 HASPIN HAUS6 HAVCR1 HAVCR2 HCN3 HDC HECW2 HELLS HENMT1 HES6 HESX1 HGH1 HHEX HJURP HK3 HMGA1 HMGB3 HMMR HNF1B HORMAD1 HOXA4 HOXA9 HOXB9 HOXC12 HOXC13 HPDL HPGD HPSE HRH2 HS3ST2 HSPA6 HSPB6 HSPB7 HSPD1 HUNK IBSP IDO1 IFI30 IFI44 IFI44L IFI6 IFIT2 IFIT3 IFNG IGF2BP1 IGF2BP2 IGF2BP3 IGFBP3 IGFBP6 IGSF6 IKBIP IL2RA IL4I1 INKA2 INTS7 INTS8 IQGAP3 IRX3 ISG15 ITGA11 ITGAX ITGB8 ITIH2 JAG2 JCHAIN KANK2 KATNAL2 KCNE3 KCNH2 KCNH8 KCNJ11 KCNJ15 KCP KHDC4 KIAA1549L KIF11 KIF14 KIF15 KIF18A KIF18B KIF20A KIF23 KIF24 KIF26B KIF2C KIF4A KIFC1 KIFC2 KISS1 KIT KLF9 KLHL17 KLHL35 KLK1 KNL1 KNOP1 KNTC1 KPNA2 KREMEN2 KRT23 KYNU LACTB2 LAIR2 LAMB1 LAMP3 LAMP5 LAPTM4B LCN12 LDB3 LEF1 LFNG LIG1 LILRB4 LIMK1 LIN9 LINGO1 LMNB1 LMNB2 LOX LRFN4 LRP8 LRRC4 LRRC45 LRRC56 LRRN4CL LSG1 LUM LYG1 LYVE1 M1AP MACC1 MAD2L1 MAGEA10 MAGEA12 MAGEA3 MAGEA6 MAL MANEAL MAOB MAPK15 MARCKSL1 MASTL MC1R MCM10 MCM2 MCM3 MCM4 MCM6 MCM7 MCM8 MDK MDM2 MELK MELTF MESP2 MEST MET METTL27 MEX3A MFAP3L MFAP4 MFAP5 MICB MIEN1 MIS18A MKI67 MMP12 MMP9 MMRN1 MMS22L MND1 MPP1 MRGBP MSH5 MSR1 MTBP MTERF3 MTFR2 MTHFD1L MTHFD2 MUC20 MXD1 MYB MYBL2 MYEOV MYH7B MYL9 MYO7A MYRIP MZT1 NAALADL1 NAT10 NCALD NCAPD2 NCAPG NCAPG2 NCAPH NCBP2 NCF2 NDC80 NDUFAF6 NEIL3 NEK2 NEK3 NELFCD NETO2 NFE2L3 NMB NOP58 NOTUM NOX1 NOX4 NPIPB15 NPL NPR1 NR4A3 NTN1 NUDCD1 NUF2 NUP107 NUP155 NUP210 NUP37 NUP85 NUSAP1 NXPH4 OAS2 OAS3 OGT OIP5 OLFML2B OLR1 ONECUT2 ORC1 ORC6 OSBPL10 OSBPL3 OSM P2RY14 P4HA1 PABPC1L PAFAH1B3 PALLD PAQR4 PARPBP PASK PBK PBX4 PCDHB2 PCDHB8 PCLAF PCNA PCNX2 PCOLCE2 PCSK9 PDCD2L PDE2A PDGFRB PDLIM4 PDP1 PGC PGF PGGHG PIERCE1 PIF1 PIGU PILRA PILRB PIMREG PIWIL4 PKMYT1 PKP4 PLA1A PLA2G7 PLAC8L1 PLAC9 PLAGL2 PLAU PLAUR PLBD1 PLEKHG4 PLK1 PLK4 PLOD3 PLP1 PLSCR1 PLXNA1 PLXNA3 PLXNC1 PMEPA1 PNCK PNMA2 PNOC POC1A PODXL PODXL2 POFUT1 POGLUT2 POLD1 POLE2 POLQ POU2AF2 POU2AF3 PPAT PPFIA1 PPM1H PPM1N PPP1R3C PRAC2 PRAME PRC1 PRELID3A PRELP PRIM1 PRKCG PROSER1 PRR11 PRR19 PRR5L PRR7 PRRX1 PRSS21 PRSS41 PSAT1 PSMC3IP PSMD3 PSMG1 PSRC1 PTGDR2 PTGS1 PTPRG PTRH2 PUS1 PYCR1 PYCR3 QPCT QRSL1 RAB15 RAB3B RAB42 RAC3 RACGAP1 RAD21 RAD51AP1 RAD54B RAD54L RAE1 RAI14 RALGAPA2 RANBP1 RCC1 RCC2 RCN3 RCOR2 RDM1 RECQL4 RELL2 RETREG1 RFC3 RFC4 RFC5 RGMB RGS2 RHEBL1 RHOB RHPN1 RIBC2 RIPPLY3 RMI2 RNASE2 RNASEH2A RNF207 RNF43 RNFT2 RPS6KL1 RRM2 RRP12 RRP9 RTKN2 RUMY2 RUMY4 S100A12 S100A5 S100B SAC3D1 SAPCD2 SASS6 SAXO5 SBK1 SCIN SCUBE2 SEC61G SEM1 SEPTIN5 SEZ6L2 SGO1 SGO2 SH3KBP1 SHCBP1 SIGLEC9 SIRPB1 SIX1 SIX3 SIX4 SKA1 SKA3 SKP2 SLAMF8 SLC11A1 SLC12A2 SLC12A8 SLC16A7 SLC16A8 SLC17A9 SLC26A6 SLC29A2 SLC2A6 SLC52A2 SLC7A11 SLC7A6 SLC7A8 SLFN13 SMC2 SMC4 SMS SNCG SNORC SNRPA1 SNRPD1 SNRPN SORBS2 SOSTDC1 SOX12 SOX17 SOX9 SP6 SPATA25 SPC24 SPC25 SPDYC SPDYE6 SPON1 SPON2 SPP1 SPTSSB SRCIN1 SRMS SRPK1 SSX1 STAG3 STARD3 STAT1 STC2 STEAP1 STIL STK31 STMN1 STRA6 STX16 STX1A SULF1 SUV39H1 SYCE2 SYCE3 SYCP2 SYT8 TAC3 TACC3 TAF2 TAF4 TAF4B TAGLN TAP1 TASOR2 TBC1D31 TDRD5 TEDC1 TEDC2 TERT TESMIN TFAP2E TFEC TFF1 TFF2 TFRC TGIF1 THBS2 THEM6 THY1 TICRR TIMELESS TIMM8A TIPIN TK1 TKTL1 TLCD1 TLR2 TMC6 TMEM132A TMEM145 TMEM255A TMEM33 TMEM81 TMEM97 TMSB15A TNFAIP2 TNFAIP6 TNFRSF10C TNFRSF11B TNFRSF17 TNFRSF25 TNFRSF9 TNFSF15 TNFSF4 TNFSF9 TONSL TOP1MT TOP2A TOPBP1 TPM1 TPM2 TPSAB1 TPSB2 TPX2 TRAF2 TRAF5 TRAIP TREM1 TREM2 TREML2 TRIB2 TRIM17 TRIM24 TRIM59 TRIP13 TROAP TRPM2 TSACC TSC22D3 TTK TTLL4 TTYH3 TUBB4A TYMP TYMS UAP1L1 UBD UBE2C UBE2QL1 UBE2S UBE2T UCN UHRF1 ULBP2 UNC5A UPK3A UTP20 VASH1 VCAN VCX VEGFA VGLL1 VLDLR WDHD1 WDR76 XPOT XRCC2 XRCC3 YBX2 YEATS4 YJEFN3 ZBTB41 ZDHHC23 ZDHHC9 ZFP69B ZGRF1 ZIC2 ZIC5 ZMIZ2 ZNF117 ZNF165 ZNF217 ZNF239 ZNF320 ZNF443 ZNF468 ZNF469 ZNF587 ZNF600 ZNF695 ZNF789 ZP3

Column: DataSheet1.xls-Table_S5-Table_S5_Differential_expression_of_Metabolism-related_genes_between_TCGA_normal_and_cancer_samples
Genes (147): ACACB ACER2 ACSM3 ACYP1 ADCY3 ADCY5 ADH1B ADH1C ADH4 ADH7 AKR1B10 AKR1C1 AKR1C2 AKR1C3 AKR1C4 ALDH3A1 ALDOB ALDOC AOC3 ASAH2 ASS1 ATIC BAAT BUD23 CA2 CAD CBR1 CDO1 CES2 CHDH CHIA CHIT1 CHST13 CKB CKM CKMT2 CPT1B CPT1C CTPS1 CYP2B6 CYP2C18 CYP3A4 DGKG DNMT1 DNMT3B DTYMK ENPP3 ENTPD3 ENTPD6 FADS2 FBP2 FMO1 GAD1 GART GGCT GGT5 GGT6 GMPS GNMT GNPNAT1 GPAT3 GPT GPX3 GSTA1 GSTA2 GSTM1 GSTM2 GSTM5 HAGHL HDC HK2 HK3 HPRT1 IDO1 IL4I1 ISYNA1 ITPKB KYNU LCLAT1 LDHD LIPF LIPG LPCAT1 MAOA MAOB MARS2 MAT1A MIOX MTHFD1 MTHFD1L MTHFD2 NANP NEU3 NME1 NPL NPR1 NT5C3A NUDT5 OTC P4HA1 P4HA3 PAFAH1B3 PAICS PDE1B PDE2A PDE7A PFAS PFKFB2 PGM2L1 PLA2G5 PLA2G7 PLCD1 PLCD4 PNLIPRP1 PNPLA3 PNPT1 POLA1 POLD1 POLD3 POLE POLE2 POLR1A POLR1B POLR1C POLR3G PPAT PRIM1 PRIM2 PSAT1 PTGS1 PYCR1 PYCR3 PYGM RDH12 RRM2 SDS SMS SPHK1 TDO2 TK1 TREH TYMP TYMS TYRP1 UCK2 UGT1A10 UGT8

Column: DataSheet1.xls-TableS6-Table_S6_Univariate_Cox-regression_analysis_TME-DEGs
Genes (121): ACTA2 ADAM12 ADAMTS2 ANGPT2 ARHGAP10 ASCL2 ASF1B BIRC7 BRIP1 CARD11 CAV1 CCNO CD36 CDC25A CDH19 CGB5 CH25H CHAF1A CHEK1 CKAP2 CLDN9 CLSPN COL12A1 COL1A1 COL1A2 COL3A1 COL4A1 COL5A2 COL6A3 COPZ2 CPE CPVL CTLA4 DCN DNMT1 DOK5 EFNA4 EPYC ERCC6L EZH2 FABP4 FAP FEN1 FZD2 GAD1 GFRA1 GGT5 GINS4 GPR15 GPR4 HECW2 HRH2 IGFBP6 ITIH2 KCNJ15 KIF15 KIF18B KIF24 KIT KLF9 KYNU LAIR2 LAMB1 LMNB2 LOX LRFN4 LRRC45 LUM MAGEA3 MANEAL MASTL MFAP5 MMRN1 MTBP MYB MYL9 NETO2 NFE2L3 NOX4 NPR1 NR4A3 OLFML2B PAQR4 PBX4 PCDHB2 PCOLCE2 PDE2A PDGFRB PKMYT1 PLXNC1 PNMA2 POLQ PRRX1 RAB3B RAD54L RAI14 RGS2 RNASE2 RNF43 S100A12 SAC3D1 SASS6 SCUBE2 SLC16A7 SLC26A6 SNCG SOX9 SP6 SPC24 SPON1 SRMS TAP1 THBS2 THY1 TIMM8A TMC6 TNFAIP2 TRAF2 TSC22D3 UHRF1 VCAN

Column: DataSheet1.xls-Table_S7-Table_S7_Univariate_Cox-regression_analysis_Metabolism-related_DEGs
Genes (20): ACYP1 ADH1B ADH4 CDO1 DNMT1 FMO1 GAD1 GGT5 GPX3 KYNU NPR1 P4HA3 PDE1B PDE2A PFKFB2 PLA2G5 POLD3 POLR1A RDH12 UCK2

Column: DataSheet1.xls-Table_S11-Table_S11_Differentially_expressed_genes_DEGs_between_risk_subgroups
Genes (598): A2M A4GALT ABCA1 ABCA8 ABI3BP ACTA2 ACTG2 ADAMTS1 ADAMTS2 ADCY5 ADH1B ADPRH AEBP1 AGR3 AGT AIF1 AKAP12 AKR7A3 ALDH1A3 ALOX5 ALOX5AP AMIGO2 ANGPTL2 ANPEP ANTXR1 AOC3 APBB1IP APOA1 APOD APOE ARHGAP23 ARHGEF17 ARHGEF6 ARMCX1 ARMCX2 ASCL2 ASPN ATP2B4 ATP8B2 AXL BARX1 BASP1 BEX2 BEX4 BGN BICC1 BNC2 BOC C14orf132 C1QA C1QB C1QC C1R C1S C1orf162 C3 C5AR1 C7 C9orf152 CA9 CACNA1H CALD1 CAP2 CASQ2 CAV1 CAV2 CBX6 CCDC69 CCDC80 CCL11 CCL19 CCL2 CCL21 CCR7 CD14 CD163 CD248 CD34 CD36 CD37 CD48 CD52 CD53 CD79A CD93 CDH11 CERCAM CFD CFH CGNL1 CH25H CHI3L2 CHRDL1 CHRDL2 CHST3 CILP CLDN11 CLDN5 CLDN6 CLEC11A CLEC14A CLIC2 CLIC4 CLIC6 CLIP3 CLU CMTM3 CNN1 CNTNAP1 COL10A1 COL12A1 COL14A1 COL15A1 COL16A1 COL1A1 COL1A2 COL3A1 COL4A2 COL5A1 COL5A2 COL6A1 COL6A2 COL6A3 COL8A1 COL8A2 COLEC12 COMP COPZ2 COX7A1 CPA3 CPE CPNE8 CPVL CPXM1 CPXM2 CRABP2 CRISPLD2 CRYAB CSAG1 CSF1R CSF2RA CST2 CST6 CTHRC1 CTSF CTSG CTSK CTSO CXCL12 CXCL13 CXCR4 CYBB CYBRD1 CYGB CYP1B1 CYYR1 DAB2 DACT1 DACT3 DCN DDR2 DES DIO2 DKK1 DKK3 DLC1 DPT DPYSL3 DSE DTX3 DUSP1 ECM2 EDNRA EFEMP1 EFEMP2 EFHD1 EGR2 EHD2 ELN ELOVL5 EMILIN1 EML1 EMP3 ENG ENPP2 EPB41L3 EPDR1 EVC EVI2A EVI2B EVL F12 F13A1 FABP4 FAM107A FAP FBLN1 FBLN2 FBLN5 FBN1 FBXL7 FBXO32 FCER1A FCER1G FCGR2A FERMT2 FEZ1 FGF7 FGL2 FHL1 FIBIN FILIP1L FKBP10 FLNA FLNC FMO2 FMOD FN1 FNBP1 FNDC1 FOLR2 FOSB FOXF1 FPR1 FPR3 FRMD6 FRZB FSTL1 FSTL3 FXYD6 FZD2 FZD7 GABARAPL1 GAS1 GAS7 GEM GFPT2 GGT5 GHR GIMAP4 GJA1 GLIPR1 GLIS2 GLT8D2 GNB4 GNG11 GPA33 GPC3 GPC6 GPNMB GPR68 GPX3 GPX7 GREM1 GREM2 GYPC GZMK HABP2 HAND2 HCLS1 HEG1 HES6 HEYL HLA-DOA HLA-DQA1 HOPX HSD11B1 HSPB6 HSPB7 HSPB8 HTRA1 HTRA3 IFI16 IFI44L IFIT1 IGF2 IGFBP3 IGFBP4 IGFBP5 IGFBP6 IGFBP7 IKZF1 IL1R1 IL33 IL7R INMT ISLR ITGA11 ITGA5 ITGAM ITGB2 ITGBL1 ITLN1 ITM2A JAM2 JAM3 JAZF1 JPH2 KANK2 KCNJ8 KCNMA1 KCNMB1 KCNQ1 KIT KLF9 KLHL5 KYNU LAMA2 LAMA4 LAMC1 LAPTM5 LARP6 LAYN LBH LCP1 LDB2 LDOC1 LGALS1 LGI2 LIMS2 LMOD1 LOX LPAR1 LRP1 LRRC26 LRRC32 LRRN1 LTBP1 LTBP3 LTF LUM LY86 LY96 MAF MAFB MAGEA3 MAGEA4 MAGEA6 MAGEH1 MAMDC2 MAN1C1 MAP1A MAP1B MATN3 MEF2C MEOX2 MFAP2 MFAP4 MFAP5 MFGE8 MGP MMP11 MMP2 MMP7 MMRN1 MN1 MOXD1 MPDZ MRC2 MRGPRF MS4A6A MS4A7 MSC MSN MSRB3 MXRA5 MXRA7 MXRA8 MYB MYH10 MYH11 MYL9 MYLK NDN NEXN NGFR NID1 NLGN2 NNMT NOTCH3 NOX4 NR2F1 NRP1 NTN4 NXN OGN OLFML1 OLFML2B OLFML3 OLR1 OMD OSMR PALLD PALM PAPLN PBX3 PCDH17 PCDH7 PCOLCE PCSK1N PDE1A PDE3A PDGFC PDGFRA PDGFRB PDGFRL PDK4 PDLIM3 PDLIM4 PDPN PECAM1 PEG10 PFN2 PGM5 PHLDB1 PHLDB2 PI16 PKD2 PLA1A PLAC9 PLAT PLN PLOD2 PLSCR4 PLTP PLXDC2 PMP22 PODN POSTN PPP1R14A PPP1R1B PPP1R3C PRELP PRICKLE1 PRICKLE2 PRKD1 PROS1 PRRX1 PRSS23 PTGDS PTGER1 PTGIS PTPRM PXDN QPCT QPRT RAB31 RAB32 RAB34 RAB3IL1 RAI14 RAI2 RARRES1 RARRES2 RASL12 RASSF2 RBMS1 RBP4 RBPMS2 RCAN2 RDX RECK RENBP RERG RFTN1 RGL1 RGMA RGS1 RGS2 RGS4 RGS5 RHOJ RNASE6 RNF150 ROR2 RSPO3 S100A9 SAA1 SCARA3 SCARF2 SCPEP1 SCRG1 SCRN1 SCTR SDC2 SELL SELP SEMA3E SERPINA1 SERPINE1 SERPINE2 SERPINF1 SERPING1 SETBP1 SFRP1 SFRP2 SFRP4 SGCA SGCE SH3BGRL SH3PXD2B SLC22A17 SLC24A3 SLC2A3 SLC7A2 SLC9A9 SLCO2A1 SLIT2 SLIT3 SMARCA1 SMO SMOC2 SNAI2 SNCAIP SNCG SNRPN SOD3 SORBS1 SPARC SPARCL1 SPIRE1 SPOCK1 SPON1 SPON2 SPP1 SRGN SRPX SRPX2 SSPN ST3GAL4 STAB1 STC1 STOM STON1 SULF1 SUSD2 SVEP1 SVIL SYDE1 SYNPO2 SYT11 TAGLN TBC1D9 TCEAL2 TCEAL3 TCF21 TCF4 TCN2 TEK TFPI TGFB1I1 TGFB3 TGFBI TGM2 THBS1 THBS2 THBS4 THY1 TIMP1 TIMP2 TIMP3 TMEM119 TMEM45A TMEM47 TMOD1 TNC TNFSF12 TNS1 TPM2 TPSAB1 TPST1 TSC22D3 TSHZ2 TSHZ3 TSPAN18 TSPYL5 TUBA1A TUBB6 TYROBP TYRP1 UBE2E2 UCHL1 VAMP5 VASN VCAM1 VCAN VEGFC VGLL3 VIM VIP VSIG4 VWF WWTR1 ZEB1 ZEB2 ZIC2 ZNF521 ZSCAN18
